Paper: PMC9296003 (part 2 of 3)
Source: Rummagene, which extracts columns of genes from supplementary tables. Genes are given as human symbols even where the study used another organism, and not in the table's order.

Column: supp_gad.348982.121_Supplementary_Table_S1.xlsx-PeakCall_EPC1-PHF1_FLAG_K562-SYMBOL; supp_gad.348982.121_Supplementary_Table_S1.xlsx-Partitions_EPC1-PHF1-FLAG-Unnamed_20
Caption: Supplemental Material
Genes (2464): AACS, AARS2, AATF, ABCB10, ABCC1, ABCC4, ABCG2, ABHD14A, ABHD17C, ABITRAM, ABRACL, ACAA1, ACACA, ACAT1, ACBD6, ACHE, ACOT7, ACSL1, ACTG1, ACTL6A, ACTL6B, ACTN1, ACTN2, ACTR3B, ACVR1, ACVR1C, ACVR2B, ADAM11, ADAM23, ADAMTS10, ADAMTS13, ADAMTS2, ADAMTSL4, ADAR, ADARB2, ADCK2, ADCY1, ADCY9, ADCYAP1, ADCYAP1R1, ADGRA3, ADGRB1, ADGRB2, ADGRG6, ADGRL1, ADIPOR2, ADISSP, ADNP, ADNP2, ADO, ADORA2A, ADORA2B, ADPGK, ADPRS, ADSS1, ADSS2, AEN, AFAP1, AFF3, AFG3L2, AGAP1, AGBL3, AGK, AGL, AGO2, AGO3, AGPAT2, AGPAT3, AGPAT5, AGTPBP1, AHCTF1, AHCY, AHCYL1, AIF1L, AIFM2, AIMP2, AK4, AKAP1, AKAP12, AKAP7, AKR1A1, AKT2, AKT3, ALDH2, ALG10, ALG10B, ALG8, ALKBH3, ALPL, AMD1, AMIGO1, AMOTL2, AMPD2, ANAPC10, ANKIB1, ANKMY1, ANKRD11, ANKRD12, ANKRD13B, ANKRD28, ANKRD30BL, ANKRD37, ANKRD40, ANKRD52, ANKS1B, ANO7, ANXA4, ANXA6, AOPEP, AP2S1, AP3D1, APBB1, APC, APEX1, APH1B, APPL1, APPL2, APRT, ARFRP1, ARGLU1, ARHGAP10, ARHGAP11A, ARHGAP22, ARHGAP23, ARHGAP33, ARHGAP8, ARHGDIA, ARHGDIG, ARHGEF1, ARHGEF10, ARHGEF17, ARHGEF19, ARHGEF3, ARID1A, ARID1B, ARID4A, ARL14EP, ARL2, ARMC10, ARMC6, ARMH4, ARRDC2, ARRDC3, ARSG, ARVCF, ASAP1, ASAP2, ASB10, ASB13, ASB3, ASIC1, ASL, ASNS, ASPHD1, ASPNAT, ASPRV1, ASPSCR1, ASXL1, ATIC, ATL2, ATOH7, ATOX1, ATP1A1, ATP1B1, ATP1B3, ATP2A2, ATP2B2, ATP5F1E, ATP5MC2, ATP6V1H, ATP8B1, ATXN10, ATXN2, ATXN7L3B, AURKB, AVEN, AXIN1, AZIN1, B3GALNT1, B3GALT6, B3GAT3, B4GALNT1, B4GALNT4, B4GALT2, B4GALT3, B4GALT5, B4GALT7, BACH1, BACH2, BAG2, BAHCC1, BAIAP2, BAIAP2L1, BANF1, BARHL1, BATF3, BAZ1A, BAZ1B, BBS5, BBS7, BCAP29, BCAR1, BCAR3, BCAT1, BCL11A, BCL2, BCL2L11, BCL7A, BCL7B, BCL7C, BCLAF1, BCR, BDP1, BEAN1, BEGAIN, BEND6, BHLHE40, BHLHE41, BID, BIRC5, BLMH, BLTP2, BLTP3A, BMAL2, BMI1, BMP1, BMP6, BMP8A, BMP8B, BNIP2, BOK, BOLA3, BOP1, BPHL, BPNT2, BPTF, BRD4, BRD9, BRWD1, BTAF1, BTBD1, BTBD2, BTF3, BTF3L4, BTNL9, BUB1B, BUD23, BYSL, BZW2, C10orf95, C15orf61, C18orf21, C19orf12, C1QBP, C1QTNF2, C1QTNF3, C1orf198, C1orf21, C1orf53, C22orf39, C2CD2, C2CD4B, C2orf68, C2orf69, C2orf72, C3orf70, C4orf36, C4orf51, C5orf15, C5orf24, C6orf136, C8orf58, CA4, CABP1, CACNA1B, CACNA1C, CACNA1I, CACNA2D3, CACNG2, CAD, CALM1, CALM2, CAMK2G, CAMK4, CAMKK1, CAMKK2, CAMKV, CAMTA1, CAND1, CAND2, CANX, CAPZB, CARD10, CARMIL2, CASD1, CASKIN1, CASZ1, CATSPERZ, CBARP, CBLN1, CBR3, CBS, CBX2, CBX3, CBX8, CCDC102A, CCDC117, CCDC125, CCDC134, CCDC138, CCDC146, CCDC169, CCDC40, CCDC85B, CCDC85C, CCDC86, CCDC88C, CCDC97, CCNA2, CCNB2, CCNJ, CCNO, CCSAP, CCT2, CCT5, CCT7, CD151, CD302, CD320, CD44, CD55, CD63, CD81, CD83, CDC27, CDC42EP1, CDC45, CDC7, CDCA7, CDCA7L, CDH15, CDH22, CDHR3, CDK10, CDK2AP1, CDK5R1, CDK6, CDKL1, CDKN1A, CDKN2AIP, CDT1, CDV3, CDYL, CDYL2, CEBPD, CECR2, CELF2, CELF4, CELF5, CENPM, CENPS, CENPV, CEP104, CEP131, CEP135, CEP192, CEP350, CEP63, CEP68, CEP95, CERCAM, CERS1, CERS2, CERS6, CFAP97, CFD, CFDP1, CHAC1, CHAF1A, CHAF1B, CHAMP1, CHD1, CHD7, CHD9, CHFR, CHGB, CHN1, CHRAC1, CHRFAM7A, CHRM1, CHRNA5, CHST10, CHST14, CHSY1, CHSY3, CHTF8, CIBAR2, CILP2, CIRBP, CIRSR, CISD3, CITED2, CKAP2, CKAP4, CKAP5, CLCC1, CLCN7, CLEC11A, CLEC2L, CLEC3A, CLK3, CLMB, CLN6, CLNS1A, CLPSL2, CLPTM1L, CLSTN1, CLTC, CLTCL1, CLUH, CLYBL, CMBL, CMIP, CMSS1, CMTM7, CMTM8, CMTR1, CNBP, CNIH1, CNOT12, CNOT4, CNOT6, CNOT8, CNTNAP2, COA4, COA6, COA7, COG1, COL15A1, COL18A1, COL19A1, COL23A1, COL24A1, COL4A1, COL6A5, COLGALT1, COMTD1, COQ10A, COQ2, CORO2A, COX18, COX20, COX5A, CPD, CPEB1, CPLX1, CPLX3, CPNE7, CPSF6, CPSF7, CPT1A, CPZ, CRCP, CREB3L1, CREBBP, CREBZF, CRELD1, CRH, CRHR2, CRKL, CRLF1, CRTC1, CS, CSE1L, CSNK1G2, CSPG5, CST3, CTBP2, CTDSP2, CTF1, CTNNB1, CTPS1, CTSC, CTSH, CTTN, CTU1, CUEDC1, CUL2, CUL4A, CUX1, CWH43, CXCL2, CXCL3, CXXC4, CYB561, CYFIP1, CZIB, D2HGDH, DAXX, DBH, DBN1, DBNDD2, DBX1, DCAF1, DCAF11, DCAF12, DCAF4, DCAF6, DCAKD, DCBLD1, DCTD, DCXR, DDAH1, DDI2, DDRGK1, DDX10, DDX18, DDX21, DDX54, DEDD2, DEF8, DEGS1, DEK, DENND10, DENND3, DENND4B, DENND5A, DENND5B, DEPTOR, DEUP1, DGCR2, DGCR6L, DGCR8, DGKH, DGKZ, DGUOK, DHCR24, DHRS13, DHX30, DHX33, DHX9, DIABLO, DIDO1, DIMT1, DIP2A, DIPK1B, DISP3, DLG5, DLGAP3, DLK2, DLL1, DMTF1, DNAH14, DNAH5, DNAJB6, DNAJC1, DNAJC6, DNLZ, DNM1, DNM3, DNMT3A, DNPH1, DOC2A, DOCK6, DOCK7, DOK1, DONSON, DOT1L, DPH5, DPY19L3, DPYD, DPYSL2, DPYSL4, DRC5, DRC8, DSCC1, DST, DTD1, DTNBP1, DTX4, DTYMK, DUS2, DUS3L, DUSP1, DUSP23, DUSP28, DYM, DYNC1LI1, DYNC2I2, DYRK1A, E2F5, EARS2, EBNA1BP2, EBPL, ECHDC3, ECPAS, EDAR, EDF1, EEA1, EEF1AKMT1, EEF1B2, EEF1D, EEF1E1, EEFSEC, EFHB, EFNA2, EFNA5, EFR3B, EFTUD2, EGLN3, EGR4, EHD1, EI24, EIF2B4, EIF2B5, EIF2S1, EIF3A, EIF3B, EIF3D, EIF3E, EIF3H, EIF4E, EIF4E3, EIF4EBP1, EIF4ENIF1, EIF4G1, EIF4H, EIF5A, ELK4, ELMO1, ELMOD1, ELOB, ELOVL1, ELOVL3, EMC1, EMILIN2, EMX1, EN2, ENAH, ENO1, ENO3, ENOPH1, ENOSF1, ENPP1, ENTHD1, ENTR1, EP300, EP400, EPAS1, EPB41, EPC1, EPC2, EPHA10, EPHA8, EPHB3, EPHB4, EPM2A, ERBIN, ERI3, ERICH1, ERLIN1, ERMARD, ERO1A, ESD, ESPN, ESR2, ETFB, ETNK1, ETS2, ETV3, ETV4, EVI5L, EVX2, EWSR1, EXOSC10, EXOSC2, EXOSC3, EXOSC4, EXOSC6, EXPH5, EZH2, FABP6, FADS3, FAHD2B, FAM107A, FAM110D, FAM124A, FAM13A, FAM168B, FAM171B, FAM174C, FAM181B, FAM20B, FAM20C, FAM216A, FAM241A, FAM3C, FAM53A, FAM76A, FAM78A, FAM78B, FAM86B2, FANCE, FANCF, FANCI, FAR1, FASN, FASTKD4, FAT1, FAXC, FBRSL1, FBXL16, FBXL3, FBXL4, FBXL6, FBXO21, FBXO30, FBXO36, FBXO4, FBXO45, FBXO5, FBXW8, FDX1, FEN1, FERMT1, FGF2, FGF9, FGFBP3, FGFR1, FGFR3, FGFR4, FHDC1, FHOD3, FIBCD1, FIP1L1, FJX1, FLT4, FLVCR1, FMNL2, FNDC5, FNTA, FOSL2, FOXD1, FOXD2, FOXE1, FOXK1, FOXN3, FOXN4, FOXO3, FPGS, FRG2, FUCA2, FUS, FUT4, FXN, FZD8, G3BP2, G6PC3, GABBR2, GAL, GALNT1, GALNT12, GALNT2, GAR1, GARNL3, GARS1, GART, GAS2, GATA5, GATAD1, GATD1, GBA3, GBX1, GBX2, GCFC2, GCSH, GDI2, GEMIN4, GEMIN7, GFM1, GGA2, GGA3, GGPS1, GHITM, GIGYF1, GINS1, GJC1, GLB1L3, GLE1, GLIS2, GMDS, GMEB2, GNAL, GNAZ, GNB1, GNB4, GNPDA1, GNPDA2, GNS, GOLGA4, GOLGA7B, GOLGA8A, GOLIM4, GOLM1, GORASP2, GOT2, GPBP1, GPC5, GPC6, GPR156, GPR158, GPR161, GPR39, GPR88, GPRC5B, GPSM2, GRB10, GRB7, GRIK3, GRIN1, GRIN2D, GRK3, GRM8, GRSF1, GSE1, GSPT1, GSR, GSTP1, GTF2A2, GTF2B, GTF2H5, GTF2I, GTF2IRD2, GTF3C4, GTPBP10, GTPBP4, GUF1, GYG1, H2AC25, H2AZ2, H3-3A, HACD1, HACD3, HADHA, HAGHL, HAPSTR1, HAS3, HBEGF, HDAC2, HDDC2, HDGFL3, HDHD5, HECA, HECW2, HEG1, HELZ, HEMK2, HERC1, HES1, HES2, HES3, HES4, HEXD, HEXIM1, HEY1, HGH1, HGSNAT, HHIPL2, HIC1, HIC2, HINT1, HIP1, HIP1R, HIPK3, HIVEP1, HIVEP2, HK2, HLCS, HLF, HLX, HMGA1, HMGB1, HMGN1, HMGN2, HMGN4, HNF1B, HNRNPA3, HNRNPAB, HNRNPDL, HNRNPH3, HNRNPL, HNRNPR, HNRNPU, HNRNPUL1, HOMER3, HOXD1, HOXD8, HP1BP3, HPCA, HPGD, HPS5, HPSE, HRH3, HRK, HS6ST1, HS6ST3, HSD11B2, HSF2BP, HSP90AB1, HSPA4L, HSPA8, HSPA9, HSPB1, HSPD1, HTR6, HTR7, HYAL2, IARS1, ICE1, ICOSLG, IDUA, IER2, IER5, IFFO2, IFRD1, IFT140, IFT22, IFT80, IGDCC3, IGF1R, IGF2BP1, IGLON5, IGSF10, IGSF9, IKZF1, IKZF3, IL12A, IL12RB1, IL15RA, IL17D, IL17RB, IL17RD, IL4R, ILDR2, ILF3, IMMP2L, IMP3, IMP4, IMPA2, IMPDH1, INF2, ING5, INO80, INSIG2, INSR, INTS1, INTS10, IPO4, IPO7, IQSEC1, IRF2BP2, IRF2BPL, IRS1, IRX5, ISM2, ITFG2, ITGB6, ITPR3, ITPRIPL1, IVNS1ABP, JADE1, JADE2, JAG2, JAK3, JAKMIP1, JARID2, JMJD7-PLA2G4B, JPH1, JPT2, JRK, JTB, KANK1, KANSL1, KARS1, KAT14, KATNAL2, KAZN, KCMF1, KCNA2, KCNB1, KCNC3, KCNC4, KCNH3, KCNH7, KCNIP3, KCNJ4, KCNK15, KCNK2, KCNK5, KCNK9, KCNQ2, KCNQ4, KCNQ5, KCNT1, KCTD12, KCTD15, KCTD3, KDELR2, KDM1A, KDM2B, KDM3B, KEAP1, KHDRBS3, KIAA1958, KICS2, KIF13A, KIF14, KIF17, KIF1B, KIF23, KIF26A, KIF26B, KIF2A, KIRREL1, KIT, KLF11, KLF14, KLF16, KLF4, KLHL11, KLHL17, KLHL2, KLHL22, KLHL23, KLHL30, KLHL36, KLHL42, KMT2D, KMT5B, KNOP1, KNSTRN, KPNA4, KPNB1, KRABD5, KRAS, KREMEN2, KRI1, KRT36, KTI12, L3HYPDH, L3MBTL1, LAMA5, LAMC1, LAMC3, LAP3, LARGE2, LARP1, LARP1B, LARP7, LBH, LBHD1, LCORL, LDHA, LDHB, LDLRAD3, LEF1, LEMD2, LEPR, LETM1, LFNG, LGALSL, LGI3, LHX1, LHX4, LHX5, LHX6, LIAT1, LIF, LIG3, LIMD1, LINGO1, LINGO3, LIPK, LKAAEAR1, LMBR1, LMF1, LMNB1, LMO4, LONP1, LONRF2, LORICRIN, LPCAT1, LPIN2, LPO, LRFN1, LRFN3, LRP11, LRP12, LRP4, LRP5, LRP6, LRPAP1, LRPPRC, LRRC26, LRRC37A, LRRC8B, LRRFIP1, LRRK1, LRRTM1, LSG1, LTV1, LUC7L, LUC7L3, LY6E, LYPLA1, LYSMD2, LZTR1, MACF1, MACROD1, MAD2L1, MAFK, MANEAL, MAP2K3, MAP3K4, MAP3K5, MAP3K7, MAP3K9, MAP4, MAP4K5, MAPK1, MAPK8, MAPKAPK3, MAPRE1, MAPRE2, MARCHF11, MARCHF7, MARCKSL1, MARK1, MARVELD1, MAST1, MAT2A, MATK, MATN1, MATN4, MATR3, MBD3, MBTPS1, MCM3, MCMBP, MCRIP2, MCTP2, MCUB, MCUR1, MDGA1, MDK, MDN1, MECOM, MED15, MED9, MEF2A, MEF2D, MEIOB, MELTF, MEMO1, MET, METAP1, METAP1D, METTL1, METTL14, METTL23, METTL25B, METTL26, METTL2B, METTL8, MEX3A, MEX3D, MFF, MFHAS1, MFSD12, MFSD6, MGA, MGAT1, MGST3, MIB1, MIB2, MICAL3, MICALL1, MIER2, MIMS1, MINDY4, MIOS, MISO1, MLH3, MLLT10, MLLT6, MLYCD, MMAA, MMP11, MMP15, MMP17, MMP24, MMP28, MNT, MNX1, MOB3A, MOB3C, MOCOS, MPC1, MPHOSPH6, MPRIP, MPZL1, MRAP2, MREG, MRGBP, MRM1, MROH8, MRPL12, MRPL15, MRPL17, MRPL23, MRPL3, MRPL36, MRPL42, MRPL48, MRPS17, MRPS2, MRPS30, MRPS34, MRRF, MSH5, MSH6, MSI1, MSI2, MT1A, MTA3, MTCL1, MTCL2, MTDH, MTF1, MTF2, MTG1, MTG2, MTHFD1L, MTHFD2, MTHFD2L, MTHFS, MTMR10, MTO1, MTR, MTSS2, MTUS1, MTX2, MUC1, MUC16, MXD3, MYCL, MYL12B, MYO9A, MYO9B, MZT2B, NAA15, NAA20, NAALADL2, NAB1, NABP1, NACC2, NADK, NADSYN1, NAF1, NAGLU, NALF1, NANOS1, NANP, NAPEPLD, NASP, NAV1, NBL1, NBPF14, NBPF4, NBPF6, NBPF9, NCAN, NCAPD3, NCAPH, NCBP2AS2, NCDN, NCLN, NCOR2, NCR3LG1, NCS1, NDC1, NDUFAF6, NDUFAF8, NDUFB2, NDUFS6, NECAB1, NECAB2, NEIL2, NEK3, NEK6, NELFA, NELFCD, NEUROD1, NEUROD4, NEUROG2, NFAM1, NFATC2, NFE2L3, NFIA, NFIB, NFIC, NFIX, NFKB1, NFYC, NHSL3, NIBAN2, NIFK, NIPSNAP3B, NIT2, NKAIN1, NKD2, NLE1, NLN, NMBR, NMD3, NME1, NME2, NME4, NMI, NMNAT1, NMT2, NNT, NOL7, NOL8, NOM1, NOMO1, NOP16, NOP2, NOP56, NOPCHAP1, NOS1AP, NOS2, NOTCH2, NOTCH2NLA, NOTUM, NPAS1, NPDC1, NPL, NPLOC4, NPM1, NPR1, NPTX1, NR2F1, NR2F2, NR2F6, NR3C2, NR4A2, NR4A3, NR6A1, NRARP, NRAS, NRCAM, NRF1, NRROS, NSD1, NSMAF, NSMCE4A, NSRP1, NSUN2, NT5C, NT5C3A, NT5DC3, NTMT1, NTNG2, NTRK1, NUCB2, NUCLEOLIN, NUDC, NUDCD3, NUDT3, NUDT4, NUDT5, NUFIP1, NUFIP2, NUMBL, NUP153, NUP160, NUP210, NUP50, NUP93, NUTF2, OAF, OAS3, OBSL1, OCA2, ODC1, OGDH, OGFR, OLA1, OLFM2, OLFML2B, ONECUT1, OPRD1, OPRM1, OR10V1, OR4Q3, ORAI2, OSBPL6, OSBPL9, OSMR, OXGR1, P4HB, PABPC1, PABPC4, PACS2, PACSIN3, PAICS, PAIP1, PAK1IP1, PALB2, PALD1, PAM, PAPOLG, PAQR4, PAQR5, PAQR7, PAQR9, PARD3, PARG, PARP1, PARP12, PARP4, PASK, PAXIP1, PAXX, PBX3, PCBD1, PCBD2, PCBP2, PCGF6, PCNX1, PCOLCE2, PCSK6, PDAP1, PDCD2, PDCD2L, PDCD4, PDCD5, PDCD7, PDE1B, PDE4A, PDE4D, PDE7A, PDE9A, PDIA4, PDIA5, PDK1, PDPK1, PDSS1, PDXDC1, PDXK, PDZD7, PEBP1, PELI3, PELP1, PEMT, PEX10, PEX5, PEX6, PFKFB3, PFKL, PFKP, PFN2, PGM2, PHACTR4, PHAX, PHB2, PHC2, PHF10, PHF14, PHF19, PHF2, PHF20, PHIP, PHRF1, PHTF2, PHYKPL, PI4KB, PIEZO1, PIGO, PIGP, PIGW, PIGZ, PIK3AP1, PIK3CD, PIK3IP1, PIK3R2, PILRB, PIM3, PINX1, PIP4K2A, PISD, PITHD1, PITPNC1, PITPNM2, PIWIL4, PKDCC, PKN2, PKP2, PKP4, PLBD2, PLCB2, PLCG1, PLD6, PLEKHA3, PLEKHG2, PLEKHG3, PLEKHG4, PLEKHO1, PLK1, PLK3, PLK5, PLOD1, PLPBP, PLSCR3, PLXNA1, PLXND1, PM20D2, PMCH, PMM2, PMS1, PNMA1, PNMT, PNO1, POC5, PODXL, PODXL2, POFUT1, POGK, POGLUT1, POGLUT3, POGZ, POLE, POLE2, POLE4, POLG, POLL, POLQ, POLR1B, POLR3B, POLR3D, POM121C, POMGNT2, POMZP3, PON2, POP5, POTEG, POU2F1, POU3F1, POU3F2, POU6F1, PPA1, PPAN, PPARGC1B, PPIA, PPIAL4G, PPIF, PPIL1, PPM1B, PPM1H, PPM1K, PPP1CA, PPP1R14B, PPP1R14C, PPP1R1B, PPP1R26, PPP2R5A, PPP2R5B, PPP3CC, PPP4R1, PPRC1, PRAG1, PRAM1, PRDM10, PRDM15, PRDM2, PRDM4, PRELID1, PRELID3A, PRELID3B, PREP, PREX1, PRICKLE1, PRKAG2, PRKCA, PRKD3, PRMT1, PRMT2IP, PRMT3, PRMT5, PROCR, PRODH, PRPF19, PRPF3, PRR35, PRR7, PRRC2A, PRRC2B, PRRT4, PRSS21, PRSS33, PRTG, PRXL2B, PSAP, PSAPL1, PSAT1, PSD, PSD2, PSEN2, PSIP1, PSKH1, PSMA1, PSMA4, PSMD14, PSMD3, PSMD7, PSME3, PSME4, PSMG2, PSMG4, PSTK, PTBP1, PTCH1, PTER, PTGFRN, PTH1R, PTH2, PTOV1, PTP4A3, PTPDC1, PTPN13, PTPN14, PTPN21, PTPRA, PTPRF, PTPRJ, PTPRM, PTPRN2, PTPRU, PTTG1, PUF60, PUM1, PUM2, PUS1, PUS7, PWP1, PXDC1, PXMP2, PYCR1, PYCR3, PYGO1, QDPR, QKI, QRFP, QSER1, QSOX2, QTGAL, QTRT1, RAB11FIP3, RAB11FIP4, RAB11FIP5, RAB1A, RAB26, RAB31, RAB33B, RAB37, RAB3IL1, RAB4A, RAB5IF, RABEPK, RABGEF1, RAD17, RAD21, RAD23B, RAD50, RAD51D, RAD9A, RAE1, RAI14, RALBP1, RALGDS, RALGPS2, RAN, RANGAP1, RAP1GAP, RAPGEF1, RAPGEFL1, RASA2, RASD2, RASGRP2, RASL10A, RASL10B, RASL11A, RASSF1, RAVER2, RBBP8, RBFA, RBFOX2, RBM15, RBM28, RBM4, RBMS1, RBPMS2, RCAN1, RCAN3, RCBTB1, RCC1, RCC2, RCL1, RCOR2, RCOR3, RDX, REL, REPIN1, RERE, REV1, REV3L, REXO4, RFTN1, RGS10, RGS14, RGS16, RGS19, RGS20, RHBDD1, RHBDF2, RHBDL3, RHNO1, RHOBTB1, RHOT1, RHOV, RHPN2, RIF1, RIMKLA, RIOX2, RLIG1, RNASEH1, RNASEH2B, RNASEH2C, RNF121, RNF125, RNF138, RNF157, RNF166, RNF170, RNF2, RNF207, RNF220, RNF4, RNF44, RNF7, RNPS1, ROBO3, RP9, RPF1, RPIA, RPL10A, RPL14, RPL18A, RPL19, RPL21, RPL22, RPL23A, RPL35, RPL36, RPL5, RPLP0, RPN1, RPP25, RPP40, RPRD1A, RPRML, RPS15A, RPS19, RPS21, RPS23, RPS28, RPS3A, RPS5, RPS6KA5, RPSA, RPUSD2, RPUSD4, RRAGC, RRAGD, RRM2, RRP1, RRP8, RRS1, RSBN1L, RSPH10B, RTN4, RTN4R, RUFY1, RUNX1T1, RWDD2B, RXRG, RXYLT1, S1PR3, SAC3D1, SACK1G, SACK1H, SACS, SAE1, SAMD11, SAPCD2, SARM1, SATB1, SAV1, SAXO5, SBDS, SCAF8, SCAP, SCARA3, SCARB2, SCARF2, SCD, SCMH1, SCN1B, SCN5A, SCOC, SCRIB, SCYL3, SDC1, SDC3, SDF2L1, SDHAF1, SDHAF4, SEC11A, SEC14L5, SEC22C, SEC24B, SEC31A, SECISBP2, SEH1L, SEL1L3, SELENOS, SELENOV, SEMA4F, SEMA5B, SEPHS1, SEPTIN3, SEPTIN5, SEPTIN7, SERF1A, SET, SETD2, SETD7, SETMAR, SETX, SEZ6L, SF1, SF3A1, SFPQ, SFSWAP, SFT2D3, SFXN4, SGK1, SGMS1, SH2B2, SH2D4A, SH2D6, SH3PXD2B, SH3RF1, SHANK2, SHB, SHC3, SHCBP1, SHISA7, SHLD2, SHROOM1, SIAH1, SIK1, SIM2, SIN3A, SINHCAF, SIX5, SKOR1, SLAIN1, SLBP, SLC10A4, SLC12A7, SLC16A1, SLC16A10, SLC16A9, SLC19A1, SLC19A2, SLC1A2, SLC20A1, SLC20A2, SLC23A2, SLC25A1, SLC25A13, SLC25A25, SLC25A33, SLC25A37, SLC25A4, SLC25A40, SLC27A2, SLC27A3, SLC29A1, SLC29A2, SLC29A4, SLC2A1, SLC2A13, SLC30A1, SLC30A10, SLC30A4, SLC33A2, SLC35B2, SLC35D1, SLC35D4, SLC35E2B, SLC35F2, SLC39A1, SLC39A14, SLC39A3, SLC39A6, SLC39A9, SLC45A3, SLC46A1, SLC5A3, SLC5A5, SLC5A6, SLC66A3, SLC6A11, SLC6A3, SLC6A9, SLC71A1, SLC8A2, SLC9A2, SLC9A5, SLC9B2, SLCO2B1, SLCO4A1, SLURP1, SLX9, SMAD1, SMAD2, SMAD5, SMAD9, SMARCA4, SMARCA5, SMARCC1, SMARCD2, SMCHD1, SMCO4, SMIM11, SMIM15, SMYD2, SMYD4, SMYD5, SNAI1, SNAP29, SNRNP40, SNRNP48, SNRNP70, SNRPD1, SNTA1, SNX13, SNX29, SNX32, SNX5, SNX9, SOBP, SOCS1, SOD2, SOHLH2, SORCS3, SORT1, SOX17, SOX4, SOX6, SP3, SP5, SPATA31A5, SPATS2L, SPG21, SPG7, SPIRE1, SPIRE2, SPOUT1, SPPL2A, SPRED1, SPRED2, SPRY2, SPRYD4, SPTBN1, SPTBN2, SPTBN4, SPTY2D1, SRC, SRCIN1, SRD5A3, SREBF2, SREK1, SRF, SRL, SRM, SRP19, SRPK1, SRPK2, SRRM2, SRRM3, SRSF1, SRSF10, SRSF6, SS18, SS18L1, SSB, SSBP4, SSC4D, ST13, ST3GAL1, ST3GAL3, ST3GAL4, ST8SIA3, STAG1, STAP2, STARD7, STAT1, STAU2, STC2, STEAP3, STK10, STK17A, STK39, STMN1, STMN3, STOX1, STPG4, STT3B, STX11, STX18, STX7, STXBP6, SUB1, SUMO3, SUPT20H, SURF6, SUV39H2, SWSAP1, SYBU, SYNCRIP, SYNGR2, SYNGR3, SYNJ2, SYNRG, SYPL2, SYT15, SZT2, TAB1, TAB2, TADA1, TAF15, TAF1B, TAF4B, TAF5L, TANC1, TANGO6, TAPT1, TARBP1, TARBP2, TARS1, TARS3, TAS1R3, TBC1D14, TBC1D16, TBC1D22A, TBC1D24, TBC1D28, TBC1D31, TBC1D4, TBC1D9B, TBCB, TBKBP1, TBL1XR1, TBL2, TBR1, TBX1, TBX3, TBXAS1, TCF15, TCF3, TCF4, TCFL5, TCIRG1, TCOF1, TCP1, TDG, TDRD3, TDRD7, TEAD1, TEAD4, TEC, TENT4A, TENT4B, TERF2, TERT, TESMIN, TEX261, TEX44, TFAP4, TGFA, TGFB2, TGFB3, TGFBRAP1, TGIF1, THAP12, THAP3, THEM6, THNSL1, THOC1, THOC7, THRB, THUMPD2, TIE1, TIGD7, TIMCC, TIMM13, TIMM17A, TJP1, TKFC, TLCD1, TLCD3A, TLCD3B, TLK2, TLNRD1, TLR2, TMA16, TMC7, TMCO1, TMED3, TMEM109, TMEM117, TMEM121B, TMEM123, TMEM131L, TMEM132A, TMEM147, TMEM151B, TMEM158, TMEM168, TMEM170B, TMEM18, TMEM181, TMEM185B, TMEM192, TMEM201, TMEM243, TMEM248, TMEM25, TMEM250, TMEM263, TMEM268, TMEM38A, TMEM39B, TMEM51, TMEM54, TMEM59L, TMEM62, TMEM64, TMEM97, TMEM9B, TMSB10, TNFRSF13C, TNFRSF21, TNFRSF8, TNFRSF9, TNPO1, TNRC6C, TOB2, TOE1, TOLLIP, TOM1L1, TOMM40, TOMM5, TOP2B, TP53BP2, TP53I13, TP53TG3B, TP73, TPD52, TPM4, TPRA1, TPRN, TPT1, TRABD2A, TRAF2, TRAF3, TRAF5, TRAM1, TRAM2, TRAP1, TRAPPC10, TRERF1, TRIB1, TRIM14, TRIM24, TRIM27, TRIM28, TRIM33, TRIM35, TRIM52, TRIM65, TRIM7, TRIO, TRIP6, TRMT2A, TRMT61A, TRNP1, TRNT1, TRRAP, TSEN2, TSKU, TSPAN9, TSTD2, TTC3, TTC39C, TTC9, TTLL12, TUBB, TUBB2B, TUBB4B, TUBGCP4, TXLNA, TXN, TXNDC5, TXNRD1, TXNRD2, TYMS, U2AF2, UBA2, UBALD1, UBAP2, UBE2D3, UBE2E2, UBE2E3, UBE2F, UBE2G2, UBE2I, UBE2J1, UBE2L3, UBE2N, UBE2O, UBE2Q2, UBE2V2, UBE3C, UBE3D, UBIAD1, UBOX5, UBP1, UFSP1, UIMC1, ULBP2, ULK3, ULK4, UNC119B, UNC50, UNC5A, UNC80, UNC93B1, UNKL, UPF1, UQCR11, URB1, URB2, URI1, USF3, USO1, USP10, USP13, USP14, USP2, USP22, USP24, USP25, USP28, USP3, USP31, USP36, USP45, USP6NL, USP7, UTF1, UTP18, UTP20, UXS1, VAMP1, VARS1, VASH1, VASH2, VAV2, VCAN, VDAC1, VDR, VEGFA, VGF, VGLL4, VILL, VKORC1L1, VPS36, VPS37C, VPS54, VPS9D1, VRK1, VSNL1, VSTM2L, VSX1, VSX2, VWA5B2, VWC2L, WAC, WAPL, WDR37, WDR4, WDR45B, WDR5, WDR62, WDR74, WDR77, WEE1, WIZ, WNK2, WNT10B, WNT16, WNT2B, WNT3, WNT4, WNT5B, WRN, WTAP, WWC1, WWP2, XPC, XPO5, XPO6, XPOT, XRN2, XTBD1, XYLB, YBEY, YBX1, YDJC, YEATS2, YIF1A, YIPF4, YRDC, YTHDF2, YWHAG, YY1, ZBED4, ZBED8L, ZBTB14, ZBTB16, ZBTB18, ZBTB21, ZBTB24, ZBTB35, ZBTB47, ZBTB5, ZBTB8A, ZC3H12C, ZC3H7A, ZC3H7B, ZC3HAV1L, ZCCHC2, ZCCHC24, ZCCHC4, ZCCHC7, ZDHHC20, ZDHHC21, ZDHHC23, ZDHHC8, ZFAND3, ZFHX3, ZFP14, ZFP36L2, ZFP91, ZFPM2, ZFYVE28, ZFYVE9, ZIC5, ZKSCAN2, ZMAT3, ZMYM4, ZMYM6, ZMYND11, ZNF117, ZNF124, ZNF143, ZNF180, ZNF195, ZNF202, ZNF213, ZNF219, ZNF23, ZNF236, ZNF239, ZNF266, ZNF274, ZNF276, ZNF280D, ZNF296, ZNF354B, ZNF367, ZNF395, ZNF460, ZNF485, ZNF496, ZNF507, ZNF512B, ZNF521, ZNF558, ZNF565, ZNF592, ZNF593, ZNF596, ZNF598, ZNF606, ZNF607, ZNF608, ZNF618, ZNF639, ZNF644, ZNF678, ZNF680, ZNF704, ZNF71, ZNF710, ZNF718, ZNF732, ZNF74, ZNF746, ZNF766, ZNF768, ZNF771, ZNF775, ZNF777, ZNF778, ZNF786, ZNF787, ZNF800, ZNF827, ZNF839, ZNF879, ZNRF1, ZNRF3, ZP3, ZRANB1, ZSWIM2, ZSWIM5, ZSWIM8, ZZZ3

Column: supp_gad.348982.121_Supplementary_Table_S1.xlsx-PeakCallEPC1-PHF1_H3K27me3_k562-ENSEMBL
Caption: Supplemental Material
Genes (595): ABLIM2, ACACB, ACKR3, ACSL1, ACTL7B, ACTR3B, ACTRT2, ADAMTS17, ADAMTS18, ADAMTS2, ADAMTS7, ADAMTSL2, ADAMTSL3, ADARB2, ADCY2, ADGRA1, ADGRA3, ADGRD1, ADRA2C, AGPAT4, AGXT2, AICDA, AJAP1, AK2, ALDH1B1, ALG10, ALK, ALLC, AMZ1, ANTXRL, ARC, ARHGAP12, ARHGEF10L, ARHGEF16, ARSG, ASB7, ASS1, ASTN1, ATP10A, ATP2B2, ATP8A1, ATP9A, AVPR1A, B3GALT5, B3GAT1, BAIAP2L1, BANP, BARHL2, BARX1, BASP1, BCAS3, BCL11A, BHLHE23, BLK, BMF, BMP7, BMS1, BSX, C1QTNF1, C1QTNF9, CABLES1, CACNA1C, CACNB2, CADM1, CALM2, CALN1, CAMK1D, CAMTA1, CASZ1, CCDC3, CCDC60, CCK, CCT8L2, CD1E, CD2, CD82, CDC5L, CDH23, CDH4, CDHR3, CDK18, CECR2, CELF4, CELSR1, CEP72, CFC1B, CGA, CHD5, CHD6, CHODL, CHRD, CHRM2, CHRNA4, CHRNA6, CHRNA7, CHST6, CIITA, CIMIP5, CLCNKB, CLIC5, CLIP4, CLN8, CLPTM1L, CLXN, CMIP, CMPK2, COA6, COL18A1, COL27A1, COL4A1, COL5A1, COL6A2, COMTD1, CPAMD8, CRTAC1, CRYAA, CSF1, CSF1R, CSMD1, CTNND1, CTRC, CXCL12, CYFIP2, CYLD, CYP24A1, CYP26A1, CYP46A1, DACT2, DCTD, DEFB107B, DEPDC7, DGCR6, DGKG, DIP2C, DIRAS2, DISP3, DLGAP1, DLGAP2, DLX6, DMRTA2, DNAH5, DNAH9, DNAJB6, DNAJC18, DOCK1, DOCK2, DOK7, DPYSL4, DUSP22, DYNLRB2, EDNRA, EGFL7, EGFR, EIPR1, ELK3, EN1, EN2, ENPEP, ENPP7, EPHA8, EPHB2, ERCC4, ERCC6L2, ERG, ERICH1, ESPN, ETS1, EXOC2, FAIM, FAM131C, FASLG, FBXO31, FCGR2A, FGD3, FGF4, FHOD3, FIBCD1, FMNL1, FOSL2, FOXC1, FOXD2, FOXF1, FOXF2, FOXL1, FOXQ1, FRMD1, G0S2, GABRB3, GABRG3, GALNT7, GALNT9, GCFC2, GDNF, GFRA2, GGTLC2, GIMAP1, GJB3, GJB6, GLRX3, GMDS, GNAL, GNAZ, GOLGA6L6, GOT2, GPC5, GPC6, GPR157, GPRIN2, GRIK2, GRIK3, GRIN1, GRIN3A, GRPEL1, HDAC4, HELT, HINT1, HIVEP3, HK2, HLA-G, HNF4A, HOXA1, HOXD4, HRH4, HS6ST1, HSBP1, HUNK, ICOSLG, IGF2, IGFBPL1, IGLL1, IL16, IL18RAP, IL4R, INSIG1, INSR, IPCEF1, IQCF3, IRF2BP2, IRF4, IRF8, IRX1, IRX2, IRX4, IRX6, ISLR, ISLR2, ITIH5, IYD, JAKMIP1, JAKMIP3, JPH3, KAZN, KBTBD11, KBTBD13, KCNA2, KCNAB1, KCNB1, KCNE3, KCNG2, KCNH2, KCNIP3, KCNJ15, KCNK9, KCNN3, KCNT1, KCTD1, KCTD15, KDM1A, KDM8, KIAA1217, KIF1A, KIF1B, KIF21B, KIF25, KIF26A, KIF26B, KLF13, KLHDC7A, KLK5, KNDC1, KRABD3, KRT73, KRTAP10-11, KRTAP19-8, KRTAP5-5, L3MBTL4, LAPTM5, LARS2, LDLRAD4, LEF1, LHX3, LILRA4, LIMS3, LITAF, LMX1A, LMX1B, LOC124900467, LPIN1, LRFN2, LRRC3, LRRC30, LRRC74B, LRRN2, LRRTM1, LSP1, LY6H, LYPLAL1, MAEA, MAN1C1, MAN2B2, MAP3K14, MARCHF11, MARK1, MATN1, MC2R, MCF2L, MEAK7, MEGF6, MMD2, MMEL1, MMP3, MROH5, MROH7, MRPL36, MS4A1, MSRA, MSX2, MTHFD1L, MTSS1, MTX2, MUC17, MUC20, MUC5AC, MUC5B, MX1, MYEOV, MYH11, MYOCD, MYT1L, NAV1, NCKAP1L, NCKAP5, NEUROG1, NFIA, NGFR, NID1, NINJ2, NKX3-1, NMNAT2, NMNAT3, NPAS3, NPHP4, NPPC, NRN1, NRP2, NTM, NTN1, NTN4, NUAK1, OBSCN, OCA2, OLFM1, ONECUT3, OR10H4, OR10S1, OR2G2, OR2T2, OR6C4, OR9Q1, OVOL1, PARD3, PARP10, PCBP3, PCDHA11, PCDHA12, PCDHA6, PCDHAC2, PCDHB11, PCDHB16, PCDHB2, PCDHB3, PCDHB4, PCDHB6, PCDHB7, PCDHB9, PCP4, PDE7B, PDK2, PEX10, PGCKA1, PHACTR3, PHLDA3, PIEZO2, PIGC, PIK3CD, PITRM1, PIWIL1, PKNOX2, PLA2G2A, PLAUR, PLCH2, PLCL2, PLEKHG4B, PLPP3, PLPPR1, PLXDC2, PLXNA2, PLXNA4, PODXL, POLN, POMC, POTEG, POU3F3, POU4F3, PPIAL4G, PPP1R3B, PPP2R2D, PRDM16, PRDM2, PRICKLE1, PRKAG2, PRKCZ, PRKN, PRMT8, PROP1, PROX1, PRPF18, PRR5-ARHGAP8, PSAPL1, PSD3, PSMA8, PSTPIP1, PTGDR, PTPRN2, PTPRT, PTPRU, PVR, PXDN, QKI, QRFP, R3HDML, RAB20, RAB6C, RAD18, RAN, RAPGEF4, RARS1, RASAL2, RBFOX3, RBP3, REG3G, RETREG1, RHOU, RIMBP2, RIMBP3, RIMS1, ROPN1L, RPRD1A, RPS6KA2, RPS6KC1, RRAGC, RSPO1, RTN4R, RUNX1, RUNX3, RXRA, RYR3, SACK1D, SALL3, SARDH, SCGB2A1, SDK1, SDK2, SEMA5A, SEPTIN5, SERINC2, SESTD1, SFRP2, SFSWAP, SGCG, SH3TC1, SHANK2, SHANK3, SHC3, SHH, SIDT1, SIK1, SIM2, SKAP1, SLC1A7, SLC2A6, SLC30A10, SLC35B3, SLC45A1, SLC5A9, SLC6A17, SLC6A18, SLC6A3, SLC6A4, SLIT2, SMARCD3, SMOC2, SMYD3, SNORC, SORBS2, SOWAHC, SOX6, SOX8, SPAM1, SPATA19, SPMIP5, SPRY2, SRCIN1, SRGAP3, SRRM4, SSR1, STAT6, STC1, STK32C, STOX2, STYXL2, SULF2, SYK, TACR1, TAF4, TAFA5, TAS1R2, TBC1D3C, TBCEL, TDRP, TEKT4, TENM4, TFAP2C, THBS2, TLNRD1, TMCO1, TMEM130, TMEM132C, TMEM150C, TMEM161B, TMEM18, TMEM200C, TMEM255B, TMEM68, TMEM72, TMTC4, TNNI2, TNS1, TNS3, TNXB, TOP3B, TPO, TPP1, TPSAB1, TRAF3IP2, TRIML1, TRIO, TRPM2, TRPM3, TSHZ2, TSHZ3, TSNARE1, TTLL10, TTLL2, UBAC1, UBASH3A, UBE2E2, UBE2QL1, UMOD, UNC5B, USP24, USP43, UTRN, VAV2, VIPR2, VSIR, WHAMM, WNT16, WNT2, WNT4, XIRP2, YAE1, ZC3H12C, ZDHHC11, ZDHHC8, ZFP14, ZFP37, ZFP42, ZNF281, ZNF385B, ZNF454, ZNF469, ZNF516, ZNF536, ZNF558

Column: supp_gad.348982.121_Supplementary_Table_S1.xlsx-PeakCallEPC1-PHF1_H3K27me3_k562-SYMBOL
Caption: Supplemental Material
Genes (596): ABLIM2, ACACB, ACKR3, ACSL1, ACTL7B, ACTR3B, ACTRT2, ADAMTS17, ADAMTS18, ADAMTS2, ADAMTS7, ADAMTSL2, ADAMTSL3, ADARB2, ADCY2, ADGRA1, ADGRA3, ADGRD1, ADRA2C, AGPAT4, AGXT2, AHRR, AICDA, AJAP1, AK2, ALDH1B1, ALG10, ALK, ALLC, AMZ1, ANTXRL, ARC, ARHGAP12, ARHGEF10L, ARHGEF16, ARSG, ASB7, ASS1, ASTN1, ATP10A, ATP2B2, ATP8A1, ATP9A, AVPR1A, B3GALT5, B3GAT1, BAIAP2L1, BANP, BARHL2, BARX1, BASP1, BCAS3, BCL11A, BHLHE23, BLK, BMF, BMP7, BMS1, BSX, C1QTNF1, C1QTNF9, CABLES1, CACNA1C, CACNB2, CADM1, CALM2, CALN1, CAMK1D, CAMTA1, CASZ1, CCDC3, CCDC60, CCK, CCT8L2, CD1E, CD2, CD82, CDC5L, CDH23, CDH4, CDHR3, CDK18, CECR2, CELF4, CELSR1, CEP72, CFC1B, CGA, CHD5, CHD6, CHODL, CHRD, CHRM2, CHRNA4, CHRNA6, CHRNA7, CHST6, CIITA, CIMIP5, CLCNKB, CLIC5, CLIP4, CLN8, CLPTM1L, CLXN, CMIP, CMPK2, COA6, COL18A1, COL27A1, COL4A1, COL5A1, COL6A2, COMTD1, CPAMD8, CRTAC1, CRYAA, CSF1, CSF1R, CSMD1, CTNND1, CTRC, CXCL12, CYFIP2, CYLD, CYP24A1, CYP26A1, CYP46A1, DACT2, DCTD, DEFB107B, DEPDC7, DGCR6, DGKG, DIP2C, DIRAS2, DISP3, DLGAP1, DLGAP2, DLX6, DMRTA2, DNAH5, DNAH9, DNAJB6, DNAJC18, DOCK1, DOCK2, DOK7, DPYSL4, DUSP22, DYNLRB2, EDNRA, EGFL7, EGFR, EIPR1, ELK3, EN1, EN2, ENPEP, ENPP7, EPHA8, EPHB2, ERCC4, ERCC6L2, ERG, ERICH1, ESPN, ETS1, EXOC2, FAIM, FAM131C, FASLG, FBXO31, FCGR2A, FGD3, FGF4, FHOD3, FIBCD1, FMNL1, FOSL2, FOXC1, FOXD2, FOXF1, FOXF2, FOXL1, FOXQ1, FRMD1, G0S2, GABRB3, GABRG3, GALNT7, GALNT9, GCFC2, GDNF, GFRA2, GGTLC2, GIMAP1, GJB3, GJB6, GLRX3, GMDS, GNAL, GNAZ, GOLGA6L6, GOT2, GPC5, GPC6, GPR157, GPRIN2, GRIK2, GRIK3, GRIN1, GRIN3A, GRPEL1, HDAC4, HELT, HINT1, HIVEP3, HK2, HLA-G, HNF4A, HOXA1, HOXD4, HRH4, HS6ST1, HSBP1, HUNK, ICOSLG, IGF2, IGFBPL1, IGLL1, IL16, IL18RAP, IL4R, INSIG1, INSR, IPCEF1, IQCF3, IRF2BP2, IRF4, IRF8, IRX1, IRX2, IRX4, IRX6, ISLR, ISLR2, ITIH5, IYD, JAKMIP1, JAKMIP3, JPH3, KAZN, KBTBD11, KBTBD13, KCNA2, KCNAB1, KCNB1, KCNE3, KCNG2, KCNH2, KCNIP3, KCNJ15, KCNK9, KCNN3, KCNT1, KCTD1, KCTD15, KDM1A, KDM8, KIAA1217, KIF1A, KIF1B, KIF21B, KIF25, KIF26A, KIF26B, KLF13, KLHDC7A, KLK5, KNDC1, KRABD3, KRT73, KRTAP10-11, KRTAP19-8, KRTAP5-5, L3MBTL4, LAPTM5, LARS2, LDLRAD4, LEF1, LHX3, LILRA4, LIMS3, LITAF, LMX1A, LMX1B, LPIN1, LRFN2, LRRC3, LRRC30, LRRC74B, LRRN2, LRRTM1, LSP1, LY6H, LYPLAL1, MAEA, MAN1C1, MAN2B2, MAP3K14, MARCHF11, MARK1, MATN1, MC2R, MCF2L, MEAK7, MEGF6, MMD2, MMEL1, MMP3, MROH5, MROH7, MRPL36, MS4A1, MSRA, MSX2, MTHFD1L, MTSS1, MTX2, MUC17, MUC20, MUC5AC, MUC5B, MX1, MYEOV, MYH11, MYOCD, MYT1L, NAV1, NCKAP1L, NCKAP5, NEUROG1, NFIA, NGFR, NID1, NINJ2, NKX3-1, NMNAT2, NMNAT3, NPAS3, NPHP4, NPPC, NRN1, NRP2, NTM, NTN1, NTN4, NUAK1, OBSCN, OCA2, OLFM1, ONECUT3, OR10H4, OR10S1, OR2G2, OR2T2, OR6C4, OR9Q1, OVOL1, PARD3, PARP10, PCBP3, PCDHA11, PCDHA12, PCDHA6, PCDHAC2, PCDHB11, PCDHB16, PCDHB2, PCDHB3, PCDHB4, PCDHB6, PCDHB7, PCDHB9, PCP4, PDE7B, PDK2, PEX10, PGCKA1, PHACTR3, PHLDA3, PIEZO2, PIGC, PIK3CD, PITRM1, PIWIL1, PKNOX2, PLA2G2A, PLAUR, PLCH2, PLCL2, PLEKHG4B, PLPP3, PLPPR1, PLXDC2, PLXNA2, PLXNA4, PODXL, POLN, POMC, POTEG, POU3F3, POU4F3, PPIAL4G, PPP1R3B, PPP2R2D, PRDM16, PRDM2, PRICKLE1, PRKAG2, PRKCZ, PRKN, PRMT8, PROP1, PROX1, PRPF18, PRR5-ARHGAP8, PSAPL1, PSD3, PSMA8, PSTPIP1, PTGDR, PTPRN2, PTPRT, PTPRU, PVR, PXDN, QKI, QRFP, R3HDML, RAB20, RAB6C, RAD18, RAN, RAPGEF4, RARS1, RASAL2, RBFOX3, RBP3, REG3G, RETREG1, RHOU, RIMBP2, RIMBP3, RIMS1, ROPN1L, RPRD1A, RPS6KA2, RPS6KC1, RRAGC, RSPO1, RTN4R, RUNX1, RUNX3, RXRA, RYR3, SACK1D, SALL3, SARDH, SCGB2A1, SDK1, SDK2, SEMA5A, SEPTIN5, SERINC2, SESTD1, SFRP2, SFSWAP, SGCG, SH3TC1, SHANK2, SHANK3, SHC3, SHH, SIDT1, SIK1, SIM2, SKAP1, SLC1A7, SLC2A6, SLC30A10, SLC35B3, SLC45A1, SLC5A9, SLC6A17, SLC6A18, SLC6A3, SLC6A4, SLIT2, SMARCD3, SMOC2, SMYD3, SNORC, SORBS2, SOWAHC, SOX6, SOX8, SPAM1, SPATA19, SPATS1, SPMIP5, SPRY2, SRCIN1, SRGAP3, SRRM4, SSR1, STAT6, STC1, STK32C, STOX2, STYXL2, SULF2, SYK, TACR1, TAF4, TAFA5, TAS1R2, TBC1D3C, TBCEL, TDRP, TEKT4, TENM4, TFAP2C, THBS2, TLNRD1, TMCO1, TMEM130, TMEM132C, TMEM150C, TMEM161B, TMEM18, TMEM200C, TMEM255B, TMEM68, TMEM72, TMTC4, TNNI2, TNS1, TNS3, TNXB, TOP3B, TPO, TPP1, TPSAB1, TRAF3IP2, TRIML1, TRIO, TRPM2, TRPM3, TSHZ2, TSHZ3, TSNARE1, TTLL10, TTLL2, UBAC1, UBASH3A, UBE2E2, UBE2QL1, UMOD, UNC5B, USP24, USP43, UTRN, VAV2, VIPR2, VSIR, WHAMM, WNT16, WNT2, WNT4, XIRP2, YAE1, ZC3H12C, ZDHHC11, ZDHHC8, ZFP14, ZFP37, ZFP42, ZNF281, ZNF385B, ZNF454, ZNF469, ZNF516, ZNF536, ZNF558
